Paper: PMC12092922
Source: Rummagene, which extracts columns of genes from supplementary tables. Genes are given as human symbols even where the study used another organism, and not in the table's order.

Column: 12672_2025_Article_2728.nxml-Table_1-Gene_ID
Genes (8): MXRA7 PARVA MXRA8 CD93 ATP2B4 MXRA5 KANK2 TNS1
